Paper: PMC3878627
Source: Rummagene, which extracts columns of genes from supplementary tables. Genes are given as human symbols even where the study used another organism, and not in the table's order.

Column: 1471-2105-14-364-S2.xlsx-Table6-GATHERLocationHCV-Unnamed_11
Caption: information about the identification carryover analysis (results for this analysis are in Additional file **2**)  Additional file 2Supplemental Tables. Additional file 2 is an excel spreadsheet containing all supplemental tables. Additional file 2: Tables S1 and S2 show the p-values comparing recall rates and mismatches, respectively, across the different alignments. Additional file 2: Table S3 shows the inferred Hepatitis-C proteins from the identification carryover analysis. Additional file 2: Table S4 shows the GATHER Gene Ontology enrichment results for the inferred proteins, and Additional file 2: Table S5 shows the DAVID Biological Process Gene Ontology enrichment results for the inferred proteins. Additional file 2: Table S6 shows the GATHER chomosome location enrichment results for the inferred Hepatitis-C proteins  Click here for file
Genes (21): A1BG, QPCT, B2M, ALB, COL15A1, PIGR, CD59, ITIH4, TF, HP, ARC, LRG1, GM2A, AHSG, APOD, EGF, ORM1, IGFBP7, CSTB, AMY2A, NID1
